Paper: PMC7371994
Gene lists read by software from the paper's tables and supplementary files (Rummagene). Names were converted to human gene symbols, whatever the organism studied; row order is not kept.

Column: Table_5.DOCX-0-Nearby_Genes
Caption: rs9271192. Characteristics of fourteen genetic variants in AD and AS datasets are shown in **Supplementary Table 5**  Click here for additional data file
Genes (12): DSG2, MS4A6A, ABCA7, CR1, CD2AP, CD33, BIN1, PICALM, SORL1, CLU, EPHA1, PTK2B

Column: fgene-11-00581.nxml--Nearby_genes
Caption: and AD. A detailed description of these 11 SNPs for AIS is shown in **Table 2**  Characteristics of 11 genetic variants in AIS and AD GWAS datasetsANK2FGALOC100505841CDK6PDE3AFURIN–FESPRPF8ILF3–SLC44A2ABOMMP12SH2B3
Genes (8): CDK6, FGA, MMP12, ABO, PRPF8, ANK2, SH2B3, PDE3A
